Gene lists read by software from the paper's tables and supplementary files (Rummagene). Names were converted to human gene symbols, whatever the organism studied; row order is not kept.

Genes (11): BLK, CLDN6, FGR, FRK, FYN, HCK, LCK, LYN, NHERF1, SRC, YES1
Column: cells-12-01696.pdf-0-Antigen

Paper: PMC10341166
